Source: Rummagene, which extracts columns of genes from supplementary tables. Genes are given as human symbols even where the study used another organism, and not in the table's order.

Genes (2083): IGSF6 CMTR2 ASGR2 EEF1E1 STK32B LPCAT2 EIF1AY COTL1 ITGB5 PGAP4 CHRNE DNAJB11 LIN7A RBM11 RAB3IL1 ZSWIM7 GPR88 MAP2K4 F11R MAOB CYTL1 NPR3 TRIM38 PLP2 MGST1 UTP6 RGS2 SLC39A4 HABP4 VAMP2 RASAL2 FAM89A VPS53 NABP1 MPV17 CDH6 SERPINB6 HLA-DMB SMARCD2 BCAR1 TPT1 EIPR1 FRMD4B ASAP1 MFSD6L CNN3 CEP15 COMMD6 TC2N PISD RNF122 GPR27 RADIL HCST C6orf163 TANGO2 COL4A5 RHOG CD300C CTBP2 HEXB ADAM15 GLUL CLEC12A DUS2 GGT5 CCL4 LYN TAPBP HYCC1 TACC1 VSIR PROK2 STAR ABHD16A FAM43A LYST SH2D3A ROBO3 TPD52 CD36 WDR17 RGCC TLR8 SLC17A9 KDM5D TDRD10 XIRP2 PRAM1 RPS6KL1 C5AR1 RALGPS2 LDAH PKIA VAMP8 CRAT TCIRG1 PDE1C ALOX5AP PLEKHO2 CAMKK1 CPM IGSF3 JMY ADAP1 EVC2 TRIM26 CCL3L1 SLC2A9 MYC TP53INP1 ANKLE1 LGMN ATRAID DCTN6 CAPN15 KCTD21 C8orf58 ESAM RPS7 TMEM214 HLA-DPB1 SH3BP5 CD37 CD226 SERPINB10 NEURL1 SERPINB2 SEMA3C SLC6A9 RGPD8 COX7A2L ADCY4 FGF13 SPA17 ADAM8 CABP7 HSD17B7 ORMDL1 TMEM107 GGA2 MSRA H2AJ KARS1 ADPRH THBS4 VSIG2 DPY19L1 EME2 ILRUN DSC2 HLA-DMA MPDU1 CACNA1H PROCR RNASE6 PYROXD2 BAG3 H3C10 THEM4 CREB3L1 CPNE2 SH3KBP1 MARCKS RPS6KC1 GSR VNN1 ATPAF2 ALOX15B KLRF1 CYYR1 ABCC10 LSM1 ATF7IP2 DYNLT5 SLPI N4BP2L2 PARP15 ACP2 ZDBF2 MED31 CAMTA2 SPINT2 CRYM PAX8 DRD2 GOLIM4 PTGS2 LITAF LCA5 GABARAPL1 SLC7A7 EPS8L1 VAV2 SLC2A5 TLCD5 LGR4 NCF1 THNSL2 GLMP PLEKHF2 SYNGAP1 RPL12 MNDA SNX21 STARD8 BASP1 TMEM102 CRACD MSS51 CLEC12B GGT1 RPL39L LRRC75B RPL7 STAP1 ABI3 CST7 KLF11 GAS2L3 ERAP2 ZNF215 ZDHHC2 CASP4 STX3 F2RL2 ACTG1 CCDC61 CCDC152 SDC3 WWC2 SECTM1 SPATS2L IDH1 USP32 RET TMEM119 SLC38A5 TOR4A RXRB S100A4 PAWR FAM50B SLC25A4 TDP2 DIAPH2 AMIGO2 SLC39A7 MSRB1 TMPRSS13 YIPF1 ADGRE5 NT5M BEX1 ZNF334 KCNMA1 SRC NR5A2 CXCL6 SFRP5 RMDN2 LY96 CRLF2 MEGF6 S100A10 THSD7A SNX29 LAT2 ATAT1 LY6E CYP27A1 SNX13 LAMC3 CD86 VPS35L FLVCR2 STAC RILP SEC14L6 NAA60 ADGRE1 SARAF IAH1 L1TD1 SMARCA1 PILRA CTSG EFCC1 ADAMTS7 CD244 PSMD5 DLC1 RBM3 STAB1 MANF TRPC6 PLPP3 BATF CPSF1 SLC45A3 UBE2E2 CD109 RHOT2 ZFP36 BTBD19 YTHDC2 ADCYAP1 LAMTOR4 SLC28A3 STON1 GFUS GRAP ADRB2 GCSAM ARHGAP39 SLC35D2 ZNF492 PER3 NDUFAF7 PCSK6 ALDH3A2 GCKR PNPLA4 ARFGEF1 PCSK1N TRAPPC12 PRG2 TTC7A CYTIP GRIN2D LST1 EIF5A2 EMP2 HSP90B1 CLCN7 IL13RA1 PRKG1 HLA-DOB ITGAE DEPDC7 LEP VAMP5 MPP7 GASK1B ACTL10 TNF YBX3 NBPF14 TTC24 NHLRC1 ACKR3 SLC24A4 MMP2 TBC1D9 LPAR3 ZFAND1 CD200 CEP41 MS4A6A FBXO16 IL6ST SIDT1 FRMD4A SOWAHC RSL1D1 ALG1 ZG16B C3orf80 APBA1 CD46 ZNF697 EREG DPEP2 SUOX HPSE PLSCR4 H2AC25 MRAS MAX CDKN1C ITGA6 PECAM1 RSAD2 PEAK3 LY6G5C TOP1MT FJX1 ASAH1 CTSZ FCGR3A ATP6V0A1 THEMIS2 SYNGR3 ARHGAP10 EPCAM ATP6V0E1 TNFRSF10D SLC66A3 KCTD15 IL1RN RPS28 FAXDC2 ZNF502 CNNM1 TMEM45A GSTM3 P2RY2 TNFSF13 DOK3 F13A1 OSBPL5 M1AP PLOD2 FAM135A NRG1 KLF4 RNF139 CD72 PABPC1 ZC3H12D PMM2 SPRYD3 CDKN2B RYR3 TCHH COLGALT2 PDE4A ALCAM ARL4A IL1R1 RIPK2 PXDN AKT3 ECI2 PIK3R6 EVPL FNTA CD22 SQSTM1 LHFPL6 TRIB1 CDKN1A ERP29 TRIP6 FGD4 ACTB VWA5A PSAP HLA-A ABCC6 DPYSL3 IL6R CD9 ZZEF1 CAVIN3 VPS37A RUMY3 CTSL MCTP1 CLCNKA FAM228B SERPINB9 EIF3E STX1A PHKB CYP2S1 NOL7 BIN1 CD24 IMPACT ST18 MBTPS1 EEF1D SMIM1 PROKR1 DENND1C FCER2 ZSWIM6 ZNF154 PHF11 DSEL C8orf76 LDLRAD2 MIER3 ZNF706 VWA1 CCL13 MYBBP1A PHF20L1 KRT79 EPX LIAT1 HLA-DOA KHDRBS3 VIPR1 MMP14 RASSF4 WWP1 ACSL1 MALRD1 SAT2 DOCK5 PKP4 PTK2B TOM1L2 RIPK1 CHCHD5 ATP10A PTPN13 SELPLG GSTT2B GRB10 HLA-E MEF2D TNFRSF11A TRAPPC9 MYO15B C3orf70 OTUD1 ANK1 LGALS9 PRICKLE1 ANPEP COL6A2 DIRAS1 CDA HMGA1 NLRC4 LRP12 CLCN5 CAB39L DHX32 CHST13 ANKRD18A SPOCD1 ECHDC2 HOMER1 BCL6B ENY2 DENND10 DYNC2H1 GRK6 PLPP5 TP53I3 VMP1 METRN BEX2 OPHN1 ACAA1 ENTPD1 CHST8 HK3 LY9 FHIP2B MAN2B1 TMEM120A ITM2B ETV1 TDRD3 OSCAR DEPP1 REEP5 SLAIN1 EVA1B PRXL2C TYROBP IGFLR1 PHYKPL TMEM9B TRH CMA1 C3AR1 JUNB TNFSF12 SNN ARHGEF11 TSPO LRRC32 SMIM10 ADGRG3 TPBG SPMIP5 SLC8A1 RCN3 TBC1D8B COG6 ARHGEF12 CCNA1 PPP1R3G PCED1B CNKSR2 ADAMTSL4 SOCS1 ST7 GADD45A PBXIP1 TPSG1 MPG C1S RPL8 H2AC14 TSKS RELB FUCA1 CDC14B PRR15 FOXC1 GAPT PTPRJ LMF1 DCAF6 MAP3K15 CLCN6 NEU1 SLFN13 HOXB2 GUCY1A1 SLC51A AZU1 FXR2 LYVE1 PLOD1 DUSP23 AOC1 GSTK1 CYBB ANKS1A ZBTB22 IL15 H3C11 C6orf62 PVR LXN RCBTB2 S100B SERPINB8 THAP10 UBE2W SMIM29 CRYBB1 JPH4 THEM5 RPS4Y1 LMCD1 DPY19L3 GLYR1 MRS2 TLE1 PLEKHA5 INSL3 MS4A4A MEST MYO10 CAP1 B3GNT3 SQOR MROH1 ST8SIA1 CEACAM19 EMP3 CD200R1L SRXN1 APP RPS2 NUBP1 ATP6V1C1 IL12RB1 CCDC169 S100Z HLA-DPA1 CYB5R1 GPAT4 LGALS2 PNPLA6 CD96 KIF19 ZNF229 CXCL5 TRIO HOMER3 CARD10 FAM184A TMEM98 MAPRE2 AR BTK NEGR1 MAP1LC3A UQCRB PLPPR2 RLN2 TRPV3 GDF15 ADAM12 FOXN2 LRRCC1 EFEMP2 LDLR TMEM220 CD63 CSNK1G3 WDR75 FKBP9 MCEMP1 TXNDC11 NME4 CR1L CAPN11 CLNK ARSA EXD3 FNDC4 CHAC1 MFAP2 SLC35F2 CDK14 PTGFRN WIPF1 PLCG2 PLBD1 SNX25 GLA PKP2 SLC10A7 TMEM108 SLCO3A1 H2AC16 ZNF704 RASL11A TIMP3 ULK2 FCGR2A ANKRD9 DUOX2 NUDT16 BNIP3 PRDM5 NRBP1 NEUROG3 PSEN2 PLAGL1 WDR46 REC8 KRT18 CDC42BPA RPS9 GADD45B TRPV4 LRP6 PTPN18 DAZAP2 DECR2 STX8 CTSF PODXL2 KRT8 CIROZ REEP3 MPIG6B KCNQ1 ZNF404 NDST1 MRAP2 ADPRM ELANE PVALB SSH3 NBPF15 IL21R SLC27A3 PF4 RAB32 PCMTD1 WRNIP1 LGALSL HES6 GPR68 SLC26A8 ROR2 TMEM176B RASGEF1B INTS8 NAT1 PLIN4 TRIM59 S100A6 HSD17B14 CLEC10A MILR1 ADRA2A CXCR4 FPR2 HMGA2 DRAM1 EVI2A ST3GAL6 SLC35D3 SLC29A2 IMPA1 CES4A PLA2G4C PTGDR AREG RNASE1 PNPLA3 ATP8A1 LY86 P2RY6 BMP8B AGTR1 AP5Z1 SYTL4 SH3BP2 RHOQ INTU DYNLT1 MTMR7 MTURN NDFIP2 TMBIM1 SLC38A6 RBPMS GPX1 RPL22L1 LILRA5 CCR1 CTTNBP2 LIF CYLD FERMT1 ISL2 FAM131A FZD7 MROH7 OS9 STARD3NL FCGR2C SCARF1 PGF TMTC2 PPP1R21 MORC4 HELB FAM114A1 RGS16 TMEM97 IGFBP5 MLYCD TIPE2 SCHIP1 TSHZ3 HMGN5 CEP126 LANCL3 LILRB3 LHPP SLC22A31 F3 SCARB1 PATJ GRIK4 S1PR1 ECHDC3 MIPOL1 PLEKHG3 SNX24 SMIM5 KLF9 ITGB2 PHLDA1 PLAUR BFSP1 NRGN NUDT12 BLNK SCRN1 SLITRK4 LLGL2 LOXL1 ELN TGM2 TYMP NCBP3 AQP3 TENT5B RETN FST CAMK2D B3GALT4 DOCK3 LMNA EAF2 KCNH2 ANO5 ACSS2 H2BC12 CTNNA1 TPM4 ROGDI COLQ MRPS28 PTX3 MAP3K13 MAFB UTY DNASE1L1 RRAGC PAQR5 ITGAX PYGL ORAI1 SGSH SP100 LRRC8B POLR1D ACVR2A IL5RA FBLN2 FBXO32 NCF2 EMILIN1 MAF1 NOB1 RPS27L ANGPTL6 MATK P4HB CCDC159 DSG2 TSPOAP1 HBA1 TRPV1 NCS1 MEI1 CYP1B1 LSM2 ARHGAP44 PDIA5 ACP1 MTX3 CA2 BMAL1 KCNE1 CILP2 RNF6 GPD2 ATP11B SPATA6L H3C3 PDE3A PLAAT1 SHE SUCNR1 SESTD1 CDC42BPB GNG12 HSBP1L1 P2RY13 GPR153 ZNF296 FNBP1L FEZ2 PTAFR DUSP3 IL18BP ZNF597 SEC14L5 TEAD4 SYDE1 DHX16 PCP2 PROS1 MAP2K3 JCHAIN SLAMF7 CNFN KITLG IL17RA JOSD2 NAIP CARD16 ELL2 RANBP17 PTGR1 SPECC1 DBI SLC7A6 GPAT2 TMEM14B ZNF185 BIN3 FLII NME3 VDAC3 STX11 BSPRY MYOM2 MAP3K20 IMPDH1 LDLRAP1 SELENOT CARD9 PIP4P2 TTLL7 TREML1 PTPRO CSGALNACT1 JPH1 PLA2G7 PLA2G15 LHX6 TRPV2 H2AC20 XKR6 ERFE HAVCR2 POLR2K EDNRB MYO6 POLD4 MACROH2A2 CLIC1 GARNL3 EPS8 KCNQ5 PRKCD TMEM18 FCRL1 TSPAN6 FN3K RNASEK PMEPA1 CD4 ABCA7 TET2 INHBA LTF LATS2 SCN9A NFIB HBB VPS28 ZFP3 ELAC2 CCDC3 TNFRSF18 CALN1 LILRA6 PRTN3 DPY30 B4GALNT4 GPNMB FXYD5 ZNF112 INSIG1 PIM1 SERPINF2 EVA1C BCAR3 ELOC DCUN1D3 RNASE3 CR1 TLR7 ZFY UCHL1 RHOB H1-5 SCML2 NUP62CL OTUB2 RRN3 SPART SELENOM SYT11 IFI35 SPIN3 FAT4 SPAG7 HLA-B SLC7A8 SREBF1 DDAH1 ATF6B MS4A4E ACADVL CLEC2B CXCL8 UCP2 SPATA20 L3HYPDH SLC75A1 CTDNEP1 PFKFB4 RTL8A DNMT3A MGAT5B DKK1 PPP1R26 ZBTB10 RNASET2 TM2D2 TWF2 USP53 DTNBP1 CTSD SFMBT1 THBS2 RNASE2 OXT ZMYM5 SNX8 AFDN LIMK1 DHRS9 SULT1B1 SMPDL3A SNRNP25 KIF13A FGR DYSF MPEG1 SPRYD7 SPINK2 STAC3 MLKL SKAP1 ST3GAL2 ITGB3 RHD GPD1L LRMDA IRAK2 DAPK2 UBASH3B PTCRA RPP25 GPR85 SAMD14 HSPA5 OR2T8 PLVAP EFR3A RTL8B YBEY SIAE PLEKHA7 HCLS1 NID1 MNMIP1 NSMF IL7R TLR2 ZC3H3 DHCR24 MAP3K6 ENC1 FGFR4 COCH SNCG ATP6V1H SLC2A10 EPB41L3 SFXN3 C5orf63 H2BC13 HSPA4L CDK2AP2 TP53I11 ARSD UBXN8 MPP1 KIRREL1 SLC2A8 FNDC10 CTSA GRAP2 MCOLN3 MRPS33 C1orf21 HLA-DQA1 SNX17 ME1 MTRF1 EPB41L4A YWHAZ EGLN1 ZBTB4 AASS SDC2 THBS1 TXNDC17 STARD13 MMP25 BEX3 HEATR5A TRPM2 IL7 SLA SH2B2 DNAJA4 AGMAT FMNL2 IPCEF1 DOCK1 ANO7 NBL1 CYP2J2 LEMD2 RRM2 OGFRL1 C8orf88 PIGF GNG11 SDK1 MEMO1 TMEM144 GSDMD CDCP1 CLU ERMN TLDC2 MPZL3 HS3ST2 RBIS GNAZ SOS1 CCR5 BAALC AQP9 MBNL1 LPO PDPR CAV2 OSGIN1 GGTA1 GPR34 ZNF311 PTK2 SPTB HSPA6 DZIP1 VWDE MAP4K2 FLI1 SSR4 IFITM3 MYH3 IRS1 PTP4A3 CD300H NEFH AIFM3 LAMA5 PIK3CB ARHGEF5 CCRL2 PKHD1L1 ANTKMT NPW WDR1 GRAMD2B RASGRP3 CISH BCL3 PKDCC FUT7 SNX20 CUTA FAH DLK1 OLIG1 MAPK13 SAMHD1 DNAJC15 KIAA0930 CITED2 ATP13A4 TGFBI SMIM15 FNDC1 A4GALT PDE4DIP EPSTI1 MORN4 NAALADL1 DAPP1 FSTL1 ALDOC IFI30 FBP1 TPP1 FGFR3 ZSCAN16 COL24A1 LAMTOR1 ARRB1 SPRED1 KCNC3 H2BC18 SCN2A SH3BGRL2 CDC42EP1 KCNQ4 RAMP1 SMIM8 MYO1F TOB1 YPEL5 AIFM2 DNAAF9 PLS3 GNAO1 STEAP3 APOL3 CHI3L1 LTC4S PRKCA MFSD1 CD300A PLAAT3 JUND VENTX NAGPA ROBO1 TSPAN33 TBC1D10C DCLK2 FBLN1 SLC4A1AP PPP1R14A FRMD3 IKBKB ARHGAP25 MYO15A HS1BP3 TXK PTGER3 CRISPLD1 SHANK2 FNDC3A CSTA TREM1 ELOVL7 BCL2A1 STUM THRB MYO1C DENND3 CCSER1 MACIR DNAJC5B TM4SF1 RPS6KA4 PLD1 CDHR1 RAP1A GSAP TRIM13 KBTBD11 APOL4 GNPTG FAR1 MVP TVP23C GALNT11 COG3 CACNA2D3 ZNF233 ADAMTS3 MPDZ PPBP FZD3 NMRK1 MAP9 SLC47A1 DDX42 CCDC50 SACK1H MAGI1 NKG7 SAT1 PSAT1 RPS6KB1 FBXL3 HOOK1 MYBPC3 LPIN3 SLCO2B1 EMC2 OSBPL6 ZNF532 TRIM58 S100A12 TDRD6 ITGAV HPDL NUDT11 CORO7 STON2 CALD1 ITSN2 WBP4 SLC5A5 CLCN4 PPP1R18 PDE2A ACRBP DDX3Y ADHFE1 CTSV OPLAH ANXA5 TFDP1 NPL KLHL13 RNF217 HPGDS PLCL1 GLRX WWP2 PPFIBP2 TAL1 CD99 GCNT4 RIN1 ZNF280D C11orf24 TMEM140 TTC12 PDXDC1 COL23A1 TMEM158 PLEKHA3 CD1D DHRS7B ATP6V0D1 MTERF1 DRC7 WNT11 ATP6AP1 DCBLD1 LSS H4C11 NAP1L3 LYZ S100P RASD1 RANBP9 MYOF CPED1 TCF25 RAB34 PREB PRKCZ ABCC3 GNAI1 BMERB1 STXBP2 BMP6 TJP1 CITED4 SIPA1 SPX HBG1 IL4R KBTBD8 ZYX STUB1 CD58 SIRPA TNFRSF25 TIFAB FCGR1A PFDN6 C1QA SRPX2 MLPH PLPP6 MMP1 ALG5 KRT1 MPPED2 NUDT18 P2RY8 LTB CCDC9B SGK3 SNCA MAP3K8 TOGARAM2 DERL1 IGF2BP3 POLR1H LAMC1 CSF2RB GIMAP7 NLRC5 MYZAP COBLL1 ETV2 CACNB4 QKI CLMB CRLF3 ALS2CL CSNK2B FCMR SCRN3 NOS3 MPV17L PPM1F AKAP12 ZNF25 EBI3 EGFL6 FLCN DGKG CFH EGR1 PHYHD1 SOHLH2 ADI1 C1QBP CCDC170 HTRA3 HBQ1 SOCS3 MS4A3 HS3ST3B1 TMEM179 IRF6 LGALS12 MYL9 S100A9 ZNF385D CDK15 CTAGE4 SDHAF2 BABAM2 TLCD4 RYR1 MAP3K7CL FPR1 SDHAF3 ICA1 ABTB1 KRT19 PIK3R5 TFCP2L1 MITF RHBDF2 ALAS1 ANKRD18B AKR1E2 DEPDC1 DRG2 LRRK2 COX4I1 PLD3 COQ10B LMTK1 TMEM52B FKBP1B CD200R1 MRPL41 LRIG1 CYB561D2 EZH2 BCL2L10 PHACTR1 ADAMDEC1 GTF2E2 CACNA1I FCHO2 STX10 H2AC13 CFAP210 CMKLR1 CD2 CDRT4 CRYGD WDFY3 SAMSN1 WAS P2RX1 FCN1 PCDH9 IRAG1 PEG3 ABCB1 DDX19B GPRIN1 KLHL35 RABAC1 PGD INSYN2A TRIM66 EIF3H WASF3 VARS2 NACC2 RINL SIRPB2 DLGAP1 TRIM61 TMEM273 ANK3 CACNA1F COMTD1 PHF6 HOOK3 LDOC1 NDEL1 RGS6 APCDD1 SH3TC1 RIPOR2 HPS1 XK FAAH TNIP3 PLXDC2 IMMP2L STAG3 HEATR3 H2BC15 SDC4 CD300LB UBE2E3 SDF2L1 TMSB4X PDK1 TUBB1 GK SLC15A3 SLC35B3 GCOM1 MKNK1 CLIC6 MACC1 CLEC16A WNT5B HADHB RABEP1 OXCT2 VWF EMC10 OST4 DENND4A ZC2HC1A ATP6V1B2 LRCH1 SOX13 AGR2 ARHGAP6 KCNJ12 CCDC88B TMEM200A RARRES1 NT5DC2 TUSC1 TBC1D12 FLOT2 SERPINA1 CEACAM3 RGS10 MTSS1 NDUFB10 PEPD SLC49A3 RPL21 MRPS34 SPIDR SEC24D PDGFC MAP7D2 MAN1A1 AOAH TNNT3 BEGAIN OR2W3 KCNAB3 CYP2R1 PFN1 USP45 CHIT1 MXD1 RPL26 KATNIP TMEM40 ZEB2 GPR65 CLEC5A DCHS1 CUL1 TEX15 PTRHD1 MZT2A SLC2A13 ZNF783 C1QB NRP2 PRAG1 RAB6B GGCX ZP3 TRAPPC1 CPA5 ADORA2B HAGHL GPSM3 RGL3 CCR2 KCNA5 ADAM11 KCNJ15 MGAM HP NECAB1 CEBPD RTL5 COMMD5 ABLIM3 MZB1 CPNE3 CASS4 PGAP6 RPS20 CDH5 TNFSF10 ECPAS PNP DACH1 TMEM62 TVP23B PHETA2 KLF2 CTNS QNG1 F2RL1 IL17RB ZNF285 HNRNPLL ZNF804A ALAS2 BORCS6 LAMP5 RAB9A RNF170 SHC1 SYDE2 IFNGR1 PHF23 EMCN NEK6 FOCAD ARRDC5 SELP GAL TRMT9B TLR5 MICU3 LENG9 EVC PRMT7 LRP3 TESPA1 GPR183 RPS18 RTL8C AGTRAP FYB1 CRACDL ARAP3 SLC22A15 RRAS2 LYNX1 PRKAA1 OTUD7B RAB7B GPR18 CD276 PLK3 CEBPZOS RNFT1 ECM1 LRRK1 ENTPD4 UGGT2 UFC1 RDH14 CTSB SLAMF6 GLRB MLC1 CPNE8 UPP1 GYPA SIGLEC1 HGD PTPRN NOXA1 HBEGF GBP2 ZNF513 MS4A1 USP46 SLFN11 HFM1 TDRKH EHD3 SYNM AKAP10 GSN RNF144B DERL2 NAGK PSTPIP2 BBS7 LMO2 MOB3C PDGFRA PTRH2 KCNJ2 VPS54 FGF2 ZNF711 HECTD2 RENBP TIE1 CBS IRF4 VSIG4 CIRSR B3GALNT1 TES PLEKHA1 PYCR1 BMPR1A ST14 ARHGEF10L CD180 LOX GABBR1 CHSY3 GJA4 GCSAML HLX TIPARP SLC22A4 ACTRT3 MMP19 ANKRD13D SYNE3 ZC3H7A PTPN6 FUCA2 TBXAS1 RTKN2 NDN CHD1L UBE2I ISOC1 SUCLG2 CCDC112 MAP3K5 MAN2C1 FCSK PDGFB ARL6IP5 GP9 LRG1 TMEM150B PPP3CB CYP4F3 NME8 ARHGAP18 PIK3IP1 TTC27 CHFR KCNE3 PELI1 CCDC25 WDR35 ITPRIPL2 IL10RB S100A8 NCF4 PRRG1 CYRIA SCML1 CXCL1 TMEM176A MYO1D TOM1L1 GPAA1 ADGRB1 HEBP2 CD79B STAT6 HBA2 FAM241A EPHX2 ITGB8 LONRF1 BEND4 PTPN5 FAM171B CD69 SP140L DAB2 INPP5K FCER1G CFD DHRS12 WWC1 CLCNKB ABCA6 DPPA4 SHTN1 TCF7L2 FILIP1L GCA CIBAR1 PTPRM PRRG4 SEL1L3 INAVA PLPPR3 OR2T33 SERPINB1 SLAMF1 BHLHE40 PCBD1 PGAP3 CBR1 ENOSF1 FTCDNL1 TSPYL5 SKIC2 ARPIN CETP ZNF354C PON2 WSCD2 GJA5 PLPP7 WDR81 LILRB1 CALB2 SLC43A3 LTBP1 CD274 CEACAM8 DEMA1 CCL3 FBN2 GALM MRPL28 GSTO1 FHL1 N4BP2L1 VEPH1 DNAH1 SACK1F SPR LMTK3 SPI1 MINDY1 SMIM20 MAP3K3 NUCB1 PXDC1 APOBEC3H MPO SACK1G EVI5 ATG7 CA8 USP9Y SLC35G1 GIMAP8 EIF5AL1 ARPC2 CGREF1 RNF175 DLG4 RADX USP15 TKT CCL5 IRAG2 IQGAP2 SLC2A3 MSC CEACAM21 FAM110B PDGFD SRGN PLB1 PRKG2 PNMA6A SIL1 ZDHHC12 ARPC3 P4HA2 FGD2 TMEM256 SNX9 FTL GPR63 CRYL1 SIMC1 DENND2C HERPUD1 RTCA MS4A14 VDR TMSB15A CEACAM4 TOM1 FXYD7 FTSJ3 WFS1 FAM241B ARPC4 OAT ADM IFITM2 CATSPER1 CDC14C XBP1 HPGD GABARAP TCF15 AHRR ARHGAP1 TMT1A SH3GL3 AGAP1 HNMT DTNA DOCK6 TAX1BP3 IQCN JAG1 TTC14 HMOX1 SH2D4A RNF167 GPCPD1 CLDN10 FCHO1 TUFT1 NETO2 USP43 CAV1 GIPR EGFL7 ZNF205 CFAP20DC METTL26 PDLIM1 CCDC149 NFIA HAL CDK11A RNH1 ENTHD1 HOXB4 NTAN1 GMIP HDDC2 PPP1R3B TNFRSF14 TULP4 GPR160 CD300E ZBTB7B PADI4 PEAR1 SDS
Column: mmc2.xlsx-Table_S3-Unnamed_2

Genes (1315): UBE4A ZNF529 ZBTB43 GOLGA8H KIF14 SPEN C21orf91 ASIC1 ZIK1 SASH3 BRPF1 ICE2 UAP1 MSH3 ZNF543 SLC39A10 ZHX2 KIAA0586 ADCK2 MYO9A ZNF669 FKBP4 LYRM7 MCM10 TMEM184C RFX5 SKP2 RAD54L2 CLSTN1 SGO2 FLG SIPA1L3 DCAF4L1 CASC3 PCNX4 HYAL2 HAS3 AIG1 PPP4R1 THRA UHRF1 CEPT1 TNPO1 PPT1 PSPH MMS22L PHKA1 CDH4 ZNF260 ACSBG2 FSCN1 TMEM92 NCAPD3 HDAC4 CD82 ADNP CD1A ATM CREBZF RUVBL1 KIF18B SRPK2 APLP2 C1QL3 SV2B B4GALT5 NUP155 MCM3 ZNF8 ASB9 PHF10 KIAA1671 TCTN1 TCAF1 KDM1A PPAT NTN1 RAB11FIP2 DHFR NUFIP2 ETV5 TMEM161B ATP2B4 TANC2 CLIC5 TNFRSF21 HMG20A TMX4 LAMP1 SEMA3F HIVEP3 ERCC4 DHRS13 SLC25A23 ALDH1B1 BCAM HIBADH ZBTB21 CFAP77 SLC8A3 ZNF583 NAA15 EYA3 ZNF367 CHML KMT2D ATP1A3 KRABD5 CTSO FAAP24 IPO11 DCAF17 HCFC1 TSC22D2 TYRO3 MAP1S PXMP2 PTGER2 DDX50 ZNF749 TRIM68 RBBP5 UBR7 ZNF594 ZNF397 SPN ZBTB12 HLCS ACO2 FAM161B PTCD2 ARHGAP31 MELK SLC35E3 EPM2A PLCB1 B3GNT5 PROB1 TMEM245 BTBD3 URB2 NBPF1 ZBTB47 NCAPD2 GSPT2 HAUS2 ZBTB8A RBBP9 ZNF28 DEPTOR DHX9 EXO1 HYLS1 KLHL15 ARID1B NADK2 FBXL18 ESCO1 ZNF699 ABHD17B KAT6B SMPD4 LSM11 FANCL ARHGAP11A ZNF134 BAG2 SVOPL FDXACB1 NQO1 SOCS4 ABCD3 MAP7D3 IGFBP7 CD34 SUGCT KIF23 WDR48 REL RUNX3 CCNT1 LHB PAQR4 ZNF611 PARP1 SLC16A9 ERC1 ITM2C SUPT3H SMAGP TRIM25 PIH1D2 ALDH1A1 RAPGEF5 TMEM177 AAR2 PARG FAM131B SCAPER NSD1 TRIM69 CHRNA5 ZNF318 MED1 ELK1 ATAD1 B4GALNT1 CPT1C URB1 TTL IFT74 TTF1 SPATA31H1 LCORL NR2C2 MCM2 KNL1 SRPK1 TSTD2 MTAP ZNF225 SWAP70 KANSL1 SNRNP200 MCM6 ZNF440 RIOX2 NMT2 BEND3 TCP11L1 HID1 KIAA1143 MFGE8 PDXP ZSCAN21 AAK1 ALKBH8 CEP97 ANKRD50 NMB AMER1 TFAM ITCH RBAK TTC9 PRKAB2 ADO EFHD2 SRCAP ZNF772 IQGAP1 ZNF878 CIP2A SPRED2 ZNF578 UBXN7 TOP2B NEDD1 TMEM121B RASA4 RNF20 WDPCP DYNC1H1 AMOTL1 ZNF92 BCL9L BACH2 KIF15 DDX21 SARM1 CCDC144A XPNPEP3 TOMM20L NBEAL1 SLC25A33 HOXA6 KCNJ5 ADRB1 DYRK3 RAB39B ZFP36L1 RFC3 GALNT7 SLC41A1 SLC7A11 SOAT1 GATAD2B SOCS7 MAP6D1 RAB5IF ZNF81 ZSWIM3 CCDC134 ZXDB DDIT4 C15orf61 POLR1F PAQR8 HAUS6 HSPG2 ATP10D SESN2 PDK2 HSP90AA1 RAB3D ETFBKMT ARMCX2 DENND11 ZNF525 NSL1 MSL2 IFI44 SLC4A7 NEK4 GOLGA8Q MTFMT JADE1 ZFP28 MTCL2 LZTFL1 CBLL1 PCYOX1 PTER GPR75 MTHFD1 RCAN3 ZRANB1 LANCL1 PLEKHG5 RUSF1 TOPBP1 STK35 PSIP1 SLC26A2 MDH1B ZBTB41 SNAPC1 XPOT CBL SLC39A6 UBN2 PDZD7 ARL2BP ZNF506 TTBK2 SINHCAF FLNB BLTP3B CCND2 IL17RD TCF3 FKTN UBTD2 SLC71A2 ZNF107 FNBP1 DSTYK CLGN MYO1A ARL3 CD302 GATM EEF1AKMT4 NAA35 CEP55 DCK FRS2 PTPN9 PDPK1 MATN2 TXNDC5 AFF2 ZNF468 BCL7A LRRC4B ZFAND4 TMEM38A ZRANB3 NEDD4 SP4 PLEKHG1 UGCG ANKRD17 ESYT2 NOA1 SLC25A53 ASH1L ZNF230 GAREM2 ATRN ICMT SPIN4 TMEM237 MAGEF1 LATS1 KIF4A JCAD JADE2 RNF40 NRARP DNAJB5 MYORG S100PBP KIF24 KRT81 FRAT2 ARB2A ZWILCH AMBRA1 ZBED3 CTPS1 APOL6 SLC31A1 GPAM DLK2 CSTF2T GPATCH2 IL2RB KDSR ZNF287 NBPF12 BARD1 SPRING1 TSTD1 TCTN2 SLC19A2 GXYLT1 KLHL31 NOTCH2 BEND6 SLC35F6 NYNRIN FAN1 IARS1 FMNL3 MBOAT7 CBR3 KIAA1549 POLR2D CPVL ZNF664 DPH2 MAP3K9 RTL10 KIF2C CXXC5 RTN4RL2 TRIM29 TRAPPC6B CCNYL1 CLSPN CBY3 LARP1 FOXN3 GALNT4 ELFN1 ALDH6A1 HIVEP2 AK4 ANKRD13B ZBED4 ZNF823 KDM1B SAAL1 ZNF486 PEX12 RUFY2 GPATCH8 ETV4 ITGA4 LURAP1 FBXW2 PHF20 ADD2 MPP2 CCDC97 POGK GOLGA8N RACGAP1 MCTP2 SHISA7 ARID2 GNPNAT1 CLYBL JAKMIP2 APC2 DDO ADGRA2 SMAD5 DENND5B REV3L IBA57 RMI1 BTN2A2 NCR3 MYADM RNMT HSD17B11 NFE2L3 STX17 ZSCAN25 ZNF782 AKAP7 SHPRH NR3C1 GTPBP10 BPHL NCOA6 BDP1 SPIN1 IFITM1 AAGAB PAQR3 ENG PIGT TM9SF2 USP13 AEBP2 SENP1 ZNF384 FAM169A RNF114 ZFP14 KRT86 NBEA TMEM106B INCENP FBXO45 HACD3 FYTTD1 SNX15 DARS2 ZNF658 ZNF322 ZNF780B PRIM1 ANAPC1 APBB2 IPPK CMTR1 CLIP3 BCAT1 SEMA4G RETREG1 AFAP1L2 EDC4 E2F8 ZNF155 PALS1 GTF2H3 C15orf62 MVB12B NPHP1 KLHL28 POFUT1 SMG1 GPSM2 AGRN TBC1D2B DPF2 TSPYL4 PCDH12 ZNF701 MIER1 TBC1D19 RNF169 MERTK PDSS2 ZSWIM4 KIF3B SNX30 FANCF ARHGEF16 HACD2 CKAP2L SON SYNJ2 DLGAP5 CD70 KBTBD6 H6PD RAD50 NR1D2 KCTD7 NHSL3 ALDH7A1 ENTPD7 DESI2 TMEM185B AHCYL1 PRMT5 SMYD4 HSPA14 LARS2 MPZL1 PPM1H MOV10 NOMO1 CHST11 ZNF813 EPHA1 JDP2 IDE NIPA2 ZNF776 NEU3 DIXDC1 SBNO1 DAND5 ZNF573 ELOVL5 MFAP3 TBP ZNF324 TRIM32 KLF12 IFIT3 FOXRED2 SLC24A1 MICAL3 NRP1 PRRC2B HOXB5 ZNF555 ACSL3 CSTF1 GDF11 FAM13B GREB1 ARHGEF40 CD79A TBC1D16 TMEM182 GNL3L FIGNL1 ZNF584 ZNF436 MTCL1 SLC39A14 FOXK1 YPEL4 HSDL2 NAV1 BUB1B EPB41L2 TSEN15 ZNF708 B4GALT6 LTB4R2 PIGM GTF2I ZNF677 DDI2 TMEM209 CASP8 MED22 MBNL2 SCAMP5 PSMC3IP SLC1A4 RBBP8 WDR76 TCN2 TBC1D4 ASCC3 ZNF304 NUP160 SIN3A B4GAT1 TRIM72 THAP5 KLF13 ABCC2 FAM161A NFIL3 SPTLC1 GFRA3 LMBR1 EXTL2 NF1 CEBPG ACAA2 PIGU TRIT1 MYO18A CEP128 FAM76A GLYATL2 NAF1 TANC1 TRIM44 IFFO2 SPMIP1 RC3H2 TBC1D5 SMARCC1 MED21 DTWD2 ZBTB33 TMOD2 LRRC40 CKS1B CRTC3 TUBA1B DOCK8 PALB2 ZNF527 DDX20 PRPF40B WDR88 ZNF480 CILK1 APOL1 ZBTB6 NT5C2 THUMPD3 CASTOR1 MEIOSIN AKR7A2 RBM18 LRRC61 ZNF91 PURB ALG10B ASF1B ITLN1 NCDN MEGF9 MSI2 SCARB2 POMK E2F2 ZNF567 RRM1 UPK3B WDHD1 RAVER1 ANKRD6 CALHM6 RAI1 CCDC15 ELF4 PRKD3 UTP20 EPC2 GALNT12 SLC27A2 GTSE1 C22orf23 GGN FKBP5 GINS1 DTL SPDYE3 ABCG1 BAZ1B MED13L BUB1 F8 PPP2R5D FCRLB PLAAT4 SPRY4 KCTD17 BBS10 DPP8 QTRT2 EFNA1 TOR1AIP1 RANBP2 SLC41A2 BPTF AP5M1 SAMD4A CHST14 MICAL2 MMP16 FAM216A LMAN2L SNX18 PJA1 HILPDA SETD7 FAABTP IFT54 CEP85 NOMO2 ORC3 SYT3 SRFBP1 PPP1R13L DLG3 MGA ERCC6L ZNF717 PRC1 ZNF485 LIN9 KBTBD4 UTP25 ARMC10 FGD6 KLHL9 ITPR3 GPR157 CNTRL APAF1 ATL3 USP6NL ARHGAP30 USP37 GPRASP3 GBP5 SIGLEC10 WDR41 UCK2 RND2 ASB1 PODXL ERI2 UNG CBX1 GOLGA8O ITM2A JRK ZNF644 ALDH5A1 PUS7L RASSF5 SLC15A4 ZNF740 LBH ZNF551 ZNF619 TWNK ICE1 SAMD3 SETDB1 SIKE1 HELZ2 ERCC8 SNAI3 NFIC ETS1 BRI3BP PLXNA1 RCN2 CDYL2 RBM12B LY75 SLC12A6 ASB16 INTS7 NAPEPLD S1PR3 SLC39A8 DNAJC10 CDK12 CMBL CNNM4 ZNF790 FDX1 DCAF1 THAP2 MATN1 CRIM1 ZNF687 SAMD12 LUZP1 PTAR1 ARHGAP5 TRAPPC10 HERC5 HHAT RPS6KA5 ADGRE2 ZNF217 ZNF280C ERMP1 IKZF2 ZNF627 RTTN DHFR2 ZFR SLC38A1 ITGA1 CYP51A1 CCDC163 PHGDH TTPAL NEIL3 IGSF8 NANOS1 ZNF445 TAF6 FAM217B SHQ1 CCL28 QSER1 RBP5 SIK2 ZNF614 UBXN10 KIAA1614 KAT14 PRIM2 ZNF615 AK7 TOX FEM1C TSHZ1 HMGB3 TCEANC2 ZNF71 NRBP2 POGLUT3 C1orf74 ANKRD27 CEP295 EIF5 ARSG RPP14 MED12 ALG12 KCNH1 GSTCD CENPP SLC19A1 TP53BP1 ZDHHC4 ATP2B1 SAP30L NEURL1B FAM111B ZSCAN20 ZNF713 INIP TASOR NUBPL MYH10 OCIAD2 TIGD3 TYMS PIP5K1A SHC4 TMEM123 FOXA3 IKZF1 ZNF630 NOMO3 ZNF136 PRF1 POLA1 OVOL1 MTMR8 ALDOA ABHD17C JADE3 SGPL1 LRRC58 PDIK1L AKR1C3 CCNE2 ZNF587 UBE3A KIF3A NMNAT3 PGM2L1 EXOC4 LBR IL9R ROPN1B LYSMD2 ZNF385C BRCA1 UBL7 NFIX BOD1L1 GOLM1 POLE3 IQGAP3 NDFIP1 GOLGA8R ZNF770 DNAJC11 GZMA MAP2K6 KLHL11 STIL OXNAD1 ZNF398 ZNF736 SMC1A RTL6 HECA ZC3H4 GPA33 MCUB RPS6KA3 TNFRSF8 ATP13A3 PTPRC CA9 TMEM106C GDPGP1 SLK FUT6 TTLL1 NEMP1 CD81 PPP2R5E PARPBP CCP110 PAGR1 PCSK5 CD248 PLAGL2 GOLGA8K AXL TAF4B FARP2 ASPHD2 TMEM65 C4orf46 RFK AQR PLXNC1 CIPC TRIB3 PIGV STK38L SMC4 KRTCAP2 ECT2 KNOP1 RFX7 KLHL23 SLC16A1 RALGAPA1 MCF2L2 HMGXB4 DISC1 ARFIP1 SERINC5 ABCB10 HSD17B1 USP34 THTPA MAP3K1 PTPN4 CDCA5 XYLT1 POM121 ZNF649 ERO1A NFATC3 HK2 MYB DNAJA2 STYK1 ARID5B DFFA OTUD4 ALOX12B PER2 ILF2 RFC5 HPS3 ZNF324B ZNF609 TM2D3 STAG1 USP28 ZMIZ1 AURKA N4BP2 ABHD6 NCR3LG1 BTBD9 USP1 HIVEP1 ZNF737 CSNK1A1 AIRIM E2F4 ANKRD39 SPATA24 ZNF441 SIPA1L2 ABCA1 PLK4 MIEF1 ZNF572 ARL6IP6 ZNF2 MEGF8 ZCCHC18 SEMA4F SLC49A4 ZNF880 CNTLN IFT56 VPS35 TOP2A SFRP4 AIF1L MPHOSPH9 FAM168A SPTBN4 BOLA2-SMG1P6 ZNF623 FAF1 CHEK1 ZNF17 THAP9 DSCC1 MBTPS2 CAMK1D NUP205 CEP350 C5orf22 AUH PDE6B TRIM23 TMEM229B HLA-DRB5 CERS6 RNF168 NRCAM BBX ZNF273 TCHP ORC2 PGM1 ALMS1 PBX3 PPARGC1B ZNF835 PCK2 ASTE1 PLEKHG4B ASPM PELI3 APOBEC3D DDIAS FBXO21 RPRD2 SLC12A2 MAPK8 PRKCH BMX TSPAN3 JAZF1 CASZ1 PIK3R4 LONRF2 LIG3 B9D1 SLC25A24 TCF20 DNMBP RAD54L GBGT1 CPLANE1 IFT70A TASOR2 IGFBP2 MIB1 BBS4 AEN ZNF521 PHF8 CD93 SEPHS1 CYB5R5 ARL13B CALCOCO2 PEX5L ZNF66 CRYBG3 ANKH ZNF484 KAT7 KIF20B ZFP64 ZNF891 KHNYN ARMC2 NCBP1 UBE3D ABHD2 ZNF780A TEX10 MAP3K21 ZNF420 HUWE1 CFAP97 KANK1 TSPAN2 MIS18A CEP120 OAS3 ZNF570 DDX60 JAM2 VEZF1 MRTFB TM9SF1 ELP1 TTLL12 CEP68 RESF1 MFHAS1 USP54 ESCO2 SMC5 TUBB2B FBXW8 TRRAP CPD ITGB3BP CNOT1 NUCB2 STC2 AQP6 TIFA RNF111 FAT2 CPNE9 CSPG4 IDS ZNF426 AGPAT3 CYP4V2 ZXDA STMN1 SLC9D1 TSLIG2 ZNF844 TRIM2 CCDC120 NANP RPAP1 ZNF566 CHSY1 OPN3 ZBTB44 DNMT1 HEATR1 ATP11C ZFP30 SIRT1 PIGX EEIG2 IFIT5 DNAJC18 MAZ GEMIN5 USP11 MTMR1 SMURF2 CCDC181 EMC1 FOXJ2 FAM117B CENPC SGO1 PARS2 POLD3 UNC119B CCDC117 PRMT6 ZC3HAV1 RNF26 YWHAB PDCD7 SUV39H2 GOLGA8T ZNF845 SH3RF1 HLF FGFRL1 GTF2H2C AK6 SPATA2 LPGAT1 WEE1 APPL1 ZNF773 SCAI SRD5A3 HACE1 EPM2AIP1 AP3M1 NFE2L1 RABL2B RALGAPA2 KCNK5 TSSK4 CSE1L GUF1 RRAGD CTDSPL2 PDCD4 NDC1 ANTXR2 PARP16 RBL2 IL15RA ABCE1 PPP3CA SGPP1 STT3B TNRC18 B3GNT8
Column: mmc2.xlsx-Table_S3-Unnamed_4

Paper: PMC11615591 (part 2 of 3)
